Paper: PMC9233732 (part 1 of 3)
Source: Rummagene, which extracts columns of genes from supplementary tables. Genes are given as human symbols even where the study used another organism, and not in the table's order.

Column: 13238_2021_898_MOESM3_ESM.xlsx-hESC-DEGs_in_RICTOR_versus_RICTOR_hESCs
Caption: Supplementary file3 (XLSX 717 kb)
Genes (1020): A2ML1, AAMP, AASS, ABCA1, ABCA5, ABHD12B, ABRAXAS1, ACAD10, ACAT2, ACOXL, ACP5, ACSS2, ACTN3, ADA2, ADAM22, ADAMTS17, ADAMTS4, ADCY2, ADCY7, ADGRG6, ADGRL4, ADGRV1, ADI1, ADISSP, ADM, ADM5, ADPRS, ADRM1, AGO2, AHCYL2, AHSA1, AK7, AKAP11, AKAP7, AKIP1, AKR1B1, AKT1S1, ALDH16A1, ALDH1L2, ALDH4A1, ALKBH7, ALPK3, ALYREF, AMH, ANKFY1, ANKRD35, ANKRD50, ANO9, APOBEC3C, APOBEC3D, APOC1, APOE, ARHGAP4, ARHGAP42, ARHGEF10, ARHGEF39, ARID5A, ARL2, ARMC5, ARPC1B, ARPC4, ARPC5, ARRB1, ASCC3, ASH1L, ASPNAT, ASS1, ATAD3A, ATAD3B, ATF5, ATF7IP, ATG101, ATG16L2, ATG2B, ATM, ATOX1, ATP2A3, ATP5MC3, ATP5MF, ATP5MK, ATP6V0D1, ATP6V0E1, ATP8B3, AURKAIP1, AVEN, B3GAT3, B3GNT7, BABAM1, BAG1, BAIAP3, BAK1, BBLN, BBS9, BCL2, BCL2L12, BCL7C, BEND4, BEX1, BEX5, BHLHE41, BKGD, BLTP1, BMP7, BRCA2, BRI3, BRICD5, BRINP2, BRMS1, BRWD3, BTBD17, BTF3, BTN3A2, BUD31, C11orf68, C12orf56, C13orf42, C1orf35, C22orf39, C6orf141, C8orf58, CA11, CA8, CACFD1, CADM2, CADM4, CALB1, CAND2, CAPN6, CASKIN1, CASP8AP2, CAV2, CBLC, CCDC12, CCDC120, CCDC137, CCDC152, CCDC169, CCDC9, CCND1, CD320, CD63, CDC34, CDC42EP1, CDC42EP4, CDC50B, CDCP1, CDH11, CDH6, CDHR1, CDK10, CDK6, CELSR1, CELSR2, CEMIP2, CENPM, CENPW, CEP97, CER1, CERS6, CES2, CETN2, CFAP20, CFLAR, CGNL1, CHCHD1, CHD6, CHGA, CHLSN, CHMP6, CHODL, CHST7, CHST8, CKAP5, CKB, CLDN11, CLDN4, CLIP2, CLIP3, CLPP, CLTA, CLTB, CNIH2, CNMD, CNN1, CNPPD1, CNTNAP2, CNTNAP3, COA3, COA6, COL14A1, COL1A2, COL25A1, COL26A1, COL27A1, COL5A2, COL6A3, COL9A3, COMMD1, COMMD4, COPRS, COPS9, CORO1A, CORO6, COX5A, COX6A1, COX6B1, CPNE7, CR2, CRIP2, CRYBG1, CSRP1, CSTB, CTSD, CTXN1, CXCL5, CYB5B, DAB2, DACT3, DAPK3, DBI, DCLK1, DCPS, DDHD2, DDRGK1, DERL3, DGCR6L, DGKA, DHCR7, DHRS2, DIAPH2, DMXL1, DNAJB14, DNAJB2, DNAJC14, DNM1, DOC2A, DOHH, DOP1A, DPH6, DPPA2, DPYSL4, DRAXIN, DSG2, DTX1, DTYMK, DUSP2, DUSP4, DUSP6, DUSP8, DYSF, EBP, ECHDC2, ECHS1, EDNRB, EEF1E1, EEIG2, EFNB2, EFR3A, EGFR, EGR1, EHD2, EIF2AK4, EIF5A, EIF6, ELOF1, EME2, EMG1, EMP3, EMX1, ENHO, ENKD1, ENO1, ENTREP1, ENY2, EPB41L3, EPHA7, EPN3, EPS8L2, ERBB2, ERC1, ERF, ERG28, ERVH48-1, ERVMER34-1, ETS1, ETV4, ETV5, F2RL1, FAAP20, FABP3, FADS2, FAM117B, FAM133B, FAM174C, FAM184A, FAM241B, FAM50A, FAT1, FAT4, FAU, FDFT1, FDPS, FERMT1, FEZF1, FGD6, FGF19, FGFRL1, FIS1, FJX1, FKBP8, FLT1, FMN1, FOSL2, FOXD3, FOXJ1, FREM2, FRZB, FST, FZD2, FZD6, GABARAPL2, GABRA5, GABRP, GADD45A, GADD45GIP1, GAL, GALE, GALNT3, GALNT6, GAS6, GCHFR, GDF3, GFUS, GGT7, GINS2, GLS2, GNAI1, GNAO1, GNB4, GNPTAB, GOPC, GPATCH4, GPC4, GPR137, GPR143, GPR160, GPRC5C, GPX3, GRB7, GRIN2D, GRIPAP1, GRM3, GSE1, GTF2F1, GTF3C6, H1-2, H2AC6, H2AX, H2BC11, H2BC5, HACD4, HAPLN1, HAS2, HDGFL2, HERC1, HES3, HES6, HHLA1, HINT1, HINT2, HIRA, HLTF, HMCN1, HMGCS1, HMGN2, HMX2, HNMT, HNRNPA1L2, HPS3, HRAS, HSD17B10, HSPA12A, HSPB1, HSPBP1, HSPE1, HSPG2, HTRA3, IAH1, ICAM3, ID1, IDI1, IDO1, IER2, IFIH1, IFT140, IFT70B, IGF2BP3, IGFBP2, IGFBP4, IGFBP6, ILKAP, INPP5D, INPP5F, INTS15, INTU, IRAK1, IRF7, IRX2, ISLR2, ITPA, ITPR2, ITPR3, JMJD1C, JUND, KCNE3, KCNK6, KCTD17, KDR, KIAA1217, KIFC3, KIT, KITLG, KLF15, KLHDC7A, KLKB1, KMT2C, KMT2E, KNDC1, KNTC1, L3MBTL1, L3MBTL3, LACC1, LAGE3, LAMA5, LAMB1, LAMC3, LAPTM4B, LCP1, LDB2, LDHD, LEFTY1, LEFTY2, LGR4, LHFPL6, LIMD2, LIPA, LIPG, LITAF, LMCD1, LMNA, LMO3, LOXL3, LPAR2, LPL, LRAT, LRFN4, LRFN5, LRP8, LRRC34, LRRC4B, LRRC75A, LRRK1, LRRN1, LRRN2, LSR, LSS, LTN1, LY75, LYRM4, LYSMD4, MACROH2A2, MAF1, MAGEH1, MAGI2, MAGOH, MAMDC4, MAN2B2, MANSC1, MAP10, MAP2, MAP7D1, MAPK13, MAPK8IP1, MAPK8IP2, MARCHF1, MARCKSL1, MBD3, MCAT, MCRIP1, MDK, MED10, MED12L, MED14, MEPCE, MET, MFAP2, MFAP3L, MFGE8, MID1IP1, MIXL1, MLKL, MLPH, MME, MMP2, MMP24, MOB2, MOB3B, MOCOS, MOCS1, MPP1, MRPL14, MRPL21, MRPL27, MRPL51, MRPS2, MRPS26, MRPS28, MRPS34, MRTFB, MSI1, MSMO1, MTLN, MTPN, MTX3, MVD, MVK, MXD4, MXRA8, MYCL, MYDGF, MYG1, MYL9, MYO5A, MYO5B, MYO5C, MYO6, MZT2A, NAA38, NAB2, NAT14, NCAPH2, NCOA3, NDFIP1, NDUFA12, NDUFA3, NDUFA6, NDUFA9, NDUFAF8, NDUFB2, NDUFS3, NDUFS6, NECTIN3, NEIL2, NEK9, NENF, NF1, NFAT5, NFATC3, NGFR, NHLH2, NHLRC2, NHP2, NHS, NIBAN1, NIN, NKAIN1, NKTR, NKX1-2, NME1, NMRK2, NOCT, NOMO3, NOP10, NOP16, NOSIP, NPC2, NPDC1, NPIPB4, NPTX1, NQO1, NQO2, NRCAM, NRK, NSDHL, NSFL1C, NSMCE1, NSUN5, NTHL1, NTM, NUBP2, NUDC, NUDT1, NUDT16L1, OAS3, OBSCN, OCIAD2, ODC1, OGFR, OGFRL1, OLFM1, OLFML3, OPTN, OR52A1, OSBPL6, OTUD5, P2RY1, P3H3, PAN2, PAPSS2, PAXIP1, PBDC1, PCBD1, PCDH10, PCDH18, PCDHGA11, PCDHGB4, PCK2, PCYT2, PDCD5, PDE5A, PDGFB, PDGFRB, PDLIM3, PDLIM7, PDRG1, PEDS1, PEF1, PES1, PGLS, PGM1, PHC2, PHLDA1, PI4K2A, PIK3IP1, PIK3R3, PIM2, PIN4, PIPOX, PITPNM3, PJA2, PKDCC, PKIG, PKP3, PLA2G2A, PLA2G3, PLAAT5, PLCB1, PLCB2, PLCH1, PLEKHA5, PLEKHB1, PLEKHG3, PLEKHH1, PLEKHH2, PLS1, PM20D2, PMAIP1, PMEPA1, PMF1, PMPCA, PNKD, POLE4, POLR1C, POLR2F, POLR2J, POLR3K, PPIH, PPP1R12B, PPP1R15A, PPP1R1B, PPP1R3B, PQBP1, PRDM14, PRDX5, PRELID3B, PREX2, PRIMA1, PRKAR1B, PRKCB, PRKCH, PRKD1, PROM1, PRPF31, PRR22, PRTG, PSMA1, PSMA7, PSMB1, PSMB5, PSMB6, PSMB7, PSMC1, PSMC3, PSMD13, PSMD14, PTGES2, PTMS, PTPA, PTPN13, PTPRD, PUS7L, PUSL1, PYGL, PYM1, QPRT, R3HCC1, RAB11FIP3, RAB15, RAB17, RAB33A, RAB42, RAB5C, RABEPK, RALY, RAPGEF5, RARA, RARRES2, RASAL2, RASGRP2, RASSF4, RBFOX3, RBL2, RBM12B, RESF1, RFTN1, RGL1, RGL3, RGMB, RHBDD3, RHOB, RHOH, RIGI, RINL, RND3, RNF213, RNF24, ROBO1, RPL26L1, RPL36, RPL36AL, RPL38, RPL39L, RPL41, RPS19BP1, RPS21, RPS6KA6, RRP1, RTTN, RUFY3, RYR3, S100A16, S100A4, S100A6, S1PR5, SAC3D1, SACK1B, SACK1E, SAMHD1, SAP30, SASH1, SAT2, SBF2, SCARB1, SCG2, SCG3, SCGB3A2, SCN8A, SCN9A, SDF2L1, SDHAF2, SEC61B, SELENOW, SEM1, SEMA5A, SERF1A, SERINC5, SERPINB9, SERTAD1, SEZ6, SFXN5, SGK1, SH2D3A, SH3BGR, SHF, SHISA2, SHPRH, SIRT6, SIVA1, SIX5, SLC16A5, SLC17A9, SLC1A3, SLC24A2, SLC25A1, SLC25A22, SLC25A33, SLC27A5, SLC2A4RG, SLC2A6, SLC2A8, SLC30A1, SLC35A2, SLC37A1, SLC38A4, SLC39A8, SLC43A2, SLC52A2, SLC66A2, SLC6A6, SLC7A2, SLCO4A1, SLX9, SMAD7, SMC4, SMCO4, SMCR8, SMG9, SMIM10, SMIM20, SNRNP25, SNRNP70, SNRPE, SOCS2, SOCS4, SOD1, SOX21, SOX3, SOX8, SP5, SPACA4, SPART, SPATC1L, SPIB, SPICE1, SPIN2B, SPIN4, SPIRE1, SPR, SPTB, SPTSSB, SRF, SRGAP1, SSBP2, SSNA1, STARD9, STAT6, STEAP2, STMN2, STRN, STX16, SULF1, SURF2, SYCP2L, SYK, SYN3, SYT6, SYTL2, SZT2, TAB3, TAF2, TAFA5, TAGLN, TANC1, TARBP2, TBC1D31, TBC1D8, TBC1D8B, TBL2, TC2N, TCEAL2, TCN2, TEDC1, TEK, TERT, TET1, TEX15, TFAP2C, TFE3, TFPI2, TFPT, TGFB1, THBS2, THOC5, TIMM13, TIMM17A, TIMM17B, TIMP1, TIMP3, TLE5, TM4SF18, TM7SF2, TMCO6, TMEFF2, TMEM132A, TMEM147, TMEM178B, TMEM208, TMEM39B, TMEM47, TMEM53, TMEM88, TMEM9, TMEM97, TMSB15A, TMTC1, TNC, TNFRSF11A, TNRC6C, TOMM7, TOR4A, TOX, TPM2, TPRN, TRABD2A, TRAPPC2L, TRAPPC6A, TRAPPC9, TRDN, TRIM22, TRIM5, TRIM56, TRIM6, TRIML2, TRIP6, TRIQK, TRNAU1AP, TRPC4, TRPM4, TSC22D4, TSFM, TSPAN18, TSR2, TSR3, TSSC4, TTC14, TUBA1A, TUNAR, TWF2, TXNRD2, UACA, UBE4A, UCHL1, UCP2, UGGT2, UGT8, UNC13A, UNC5A, UQCRB, UQCRH, URM1, USO1, USP28, USP32, USP34, USP45, UTF1, UTRN, UVSSA, VASH2, VCAN, VENTX, VGF, VIM, VPS13A, VPS13C, VWA1, VWA8, VWDE, WDR83OS, WDR86, WTIP, YBX2, YIF1B, YJU2, ZBED6, ZBTB10, ZBTB11, ZC3H10, ZDBF2, ZDHHC11, ZDHHC20, ZFP42, ZFR2, ZIC3, ZKSCAN8, ZMYM1, ZNF185, ZNF205, ZNF239, ZNF253, ZNF292, ZNF334, ZNF350, ZNF358, ZNF418, ZNF428, ZNF429, ZNF431, ZNF451, ZNF486, ZNF506, ZNF521, ZNF544, ZNF558, ZNF579, ZNF619, ZNF626, ZNF677, ZNF737, ZNF770, ZNF771, ZNF777, ZNF787, ZNF821, ZNF84, ZNF853, ZNF90, ZNF93, ZNHIT1, ZYX

Column: 13238_2021_898_MOESM3_ESM.xlsx-hESC-Unnamed_1
Caption: Supplementary file3 (XLSX 717 kb)
Genes (1030): A2ML1, AAMP, AASS, ABCA1, ABCA5, ABHD12B, ABRAXAS1, ACAD10, ACAT2, ACOXL, ACP5, ACSS2, ACTN3, ADA2, ADAM22, ADAMTS17, ADAMTS4, ADCY2, ADCY7, ADGRG6, ADGRL4, ADGRV1, ADI1, ADISSP, ADM, ADM5, ADPRS, ADRM1, AGO2, AHCYL2, AHSA1, AK7, AKAP11, AKAP7, AKIP1, AKR1B1, AKT1S1, ALDH16A1, ALDH1L2, ALDH4A1, ALKBH7, ALPK3, ALYREF, AMH, ANKFY1, ANKRD35, ANKRD50, ANO9, APOBEC3C, APOBEC3D, APOC1, APOE, ARHGAP4, ARHGAP42, ARHGEF10, ARHGEF39, ARID5A, ARL2, ARMC5, ARPC1B, ARPC4, ARPC5, ARRB1, ASCC3, ASH1L, ASPNAT, ASS1, ATAD3A, ATAD3B, ATF5, ATF7IP, ATG101, ATG16L2, ATG2B, ATM, ATOX1, ATP2A3, ATP5MC3, ATP5MF, ATP5MK, ATP6V0D1, ATP6V0E1, ATP8B3, AURKAIP1, AVEN, B3GAT3, B3GNT7, BABAM1, BAG1, BAIAP3, BAK1, BBLN, BBS9, BCL2, BCL2L12, BCL7C, BEND4, BEX1, BEX5, BHLHE41, BKGD, BLTP1, BMP7, BOP1, BRCA2, BRI3, BRICD5, BRINP2, BRMS1, BRWD3, BTBD17, BTF3, BTN3A2, BUD31, C11orf68, C12orf56, C13orf42, C1orf35, C22orf39, C6orf141, C8orf58, CA11, CA8, CACFD1, CADM2, CADM4, CALB1, CAND2, CAPN6, CASKIN1, CASP8AP2, CAV2, CBLC, CCDC12, CCDC120, CCDC137, CCDC152, CCDC169, CCDC9, CCND1, CD320, CD63, CDC34, CDC42EP1, CDC42EP4, CDC50B, CDCP1, CDH11, CDH6, CDHR1, CDK10, CDK6, CELSR1, CELSR2, CEMIP2, CENPM, CENPW, CEP97, CER1, CERS6, CES2, CETN2, CFAP20, CFLAR, CGNL1, CHCHD1, CHD6, CHGA, CHLSN, CHMP6, CHODL, CHST7, CHST8, CKAP5, CKB, CLDN11, CLDN4, CLIP2, CLIP3, CLPP, CLTA, CLTB, CNIH2, CNMD, CNN1, CNPPD1, CNTNAP2, CNTNAP3, COA3, COA6, COL14A1, COL1A2, COL25A1, COL26A1, COL27A1, COL5A2, COL6A3, COL9A3, COMMD1, COMMD4, COPRS, COPS9, CORO1A, CORO6, COX5A, COX6A1, COX6B1, CPNE7, CR2, CRIP2, CRYBG3, CSRP1, CSTB, CTSD, CTXN1, CXCL5, CYB5B, DAB2, DACT3, DAPK3, DBI, DCLK1, DCPS, DDHD2, DDRGK1, DERL3, DGCR6L, DGKA, DGKK, DHCR7, DHRS11, DHRS2, DIAPH2, DMXL1, DNAJB14, DNAJB2, DNAJC14, DNM1, DOC2A, DOHH, DOP1A, DPH6, DPPA2, DPYSL4, DRAXIN, DSG2, DTX1, DTYMK, DUSP2, DUSP4, DUSP6, DUSP8, DYSF, EBP, ECHDC2, ECHS1, EDNRB, EEF1E1, EEIG2, EFNB2, EFR3A, EGFR, EGR1, EHD2, EIF2AK4, EIF5A, EIF6, ELOF1, EME2, EMG1, EMP3, EMX1, ENHO, ENKD1, ENO1, ENTREP1, ENY2, EPB41L3, EPHA7, EPN3, EPS8L2, ERBB2, ERC1, ERF, ERG28, ERVH48-1, ERVMER34-1, ETS1, ETV4, ETV5, F2RL1, FAAP20, FABP3, FADS2, FAM117B, FAM133B, FAM174C, FAM184A, FAM241B, FAM50A, FAT1, FAT4, FAU, FDFT1, FDPS, FERMT1, FEZF1, FGD6, FGF19, FGFRL1, FIS1, FJX1, FKBP8, FLT1, FMN1, FOSL2, FOXD3, FOXJ1, FREM2, FRZB, FST, FZD2, FZD6, GABARAPL2, GABRA5, GABRP, GADD45A, GADD45GIP1, GAL, GALE, GALNT3, GALNT6, GAS6, GCHFR, GDF3, GFUS, GGT7, GINS2, GLS2, GNAI1, GNAO1, GNB4, GNPTAB, GOPC, GPATCH4, GPC4, GPR137, GPR143, GPR160, GPRC5C, GPX3, GRB7, GRIN2D, GRIPAP1, GRM3, GSE1, GTF2F1, GTF3C6, H1-2, H2AC6, H2AX, H2BC11, H2BC5, HACD4, HAPLN1, HAS2, HDGFL2, HERC1, HES3, HES6, HHLA1, HINT1, HINT2, HIRA, HLTF, HMCN1, HMGCS1, HMGN2, HMX2, HNMT, HNRNPA1L2, HPS3, HRAS, HSD17B10, HSPA12A, HSPB1, HSPBP1, HSPE1, HSPG2, HTRA3, IAH1, ICAM3, ID1, IDI1, IDO1, IER2, IFIH1, IFT140, IGF2BP3, IGFBP2, IGFBP4, IGFBP6, ILKAP, INPP5D, INPP5F, INTS15, INTU, IRAK1, IRF7, IRX2, ISLR2, ITPA, ITPR2, ITPR3, JMJD1C, JUND, KCNE3, KCNK6, KCTD17, KDR, KIAA1217, KIFC3, KIT, KITLG, KLF15, KLHDC7A, KLKB1, KMT2C, KMT2E, KNDC1, KNTC1, L3MBTL1, L3MBTL3, LACC1, LAGE3, LAMA5, LAMB1, LAMC3, LAPTM4B, LCP1, LDB2, LDHD, LEFTY1, LEFTY2, LGR4, LHFPL6, LIMD2, LIPA, LIPG, LITAF, LMCD1, LMNA, LMO3, LOXL3, LPAR2, LPL, LRAT, LRFN4, LRFN5, LRP8, LRRC34, LRRC4B, LRRC75A, LRRK1, LRRN1, LRRN2, LSR, LSS, LTN1, LY75, LYRM4, LYSMD4, MACF1, MACROH2A2, MAF1, MAGEH1, MAGI2, MAGOH, MAMDC4, MAN2B2, MANSC1, MAP10, MAP2, MAP7D1, MAPK13, MAPK8IP1, MAPK8IP2, MARCKSL1, MBD3, MCAT, MCRIP1, MDK, MED10, MED12L, MED14, MEPCE, MET, MFAP2, MFAP3L, MFGE8, MID1IP1, MIXL1, MLKL, MLLT1, MLPH, MME, MMP2, MMP24, MOB2, MOB3B, MOCOS, MOCS1, MPP1, MRPL14, MRPL21, MRPL27, MRPL51, MRPS2, MRPS21, MRPS26, MRPS28, MRPS34, MRTFB, MSI1, MSMO1, MT-ND4L, MTLN, MTPN, MTX3, MVD, MVK, MXD4, MXRA8, MYCL, MYDGF, MYG1, MYL9, MYO5A, MYO5B, MYO5C, MYO6, MZT2A, NAA38, NAB2, NAT14, NBPF14, NCAPH2, NCOA3, NDFIP1, NDUFA12, NDUFA3, NDUFA6, NDUFA9, NDUFAF8, NDUFB2, NDUFS3, NDUFS6, NECTIN3, NEFL, NEIL2, NEK9, NENF, NF1, NFAT5, NFATC3, NGFR, NHLH2, NHLRC2, NHP2, NHS, NIBAN1, NIN, NKAIN1, NKTR, NKX1-2, NME1, NMRK2, NOCT, NOL12, NOMO3, NOP10, NOP16, NOSIP, NPC2, NPDC1, NPIPB4, NPTX1, NQO1, NQO2, NRCAM, NRK, NSDHL, NSFL1C, NSMCE1, NSUN5, NTHL1, NTM, NUBP2, NUDC, NUDT1, NUDT16L1, OAS3, OBSCN, OCIAD2, ODC1, OGFR, OGFRL1, OLFM1, OLFML3, OPTN, OR52A1, OSBPL6, OTUD5, P2RY1, P3H3, PAN2, PAPSS2, PAXIP1, PBDC1, PCBD1, PCDH10, PCDH18, PCDHGA11, PCDHGB4, PCK2, PCYT2, PDCD5, PDE5A, PDGFB, PDGFRB, PDLIM3, PDLIM7, PDRG1, PEDS1, PEF1, PES1, PGLS, PGM1, PHC2, PHLDA1, PI4K2A, PIK3IP1, PIK3R3, PIM2, PIN4, PIPOX, PITPNM3, PJA2, PKDCC, PKIG, PKP3, PLA2G2A, PLA2G3, PLAAT5, PLCB1, PLCB2, PLCH1, PLEKHA5, PLEKHB1, PLEKHG3, PLEKHH1, PLEKHH2, PLS1, PM20D2, PMAIP1, PMEPA1, PMF1, PMPCA, PNKD, POLE4, POLR1C, POLR2F, POLR2J, POLR3K, PPIH, PPP1R12B, PPP1R15A, PPP1R1B, PPP1R3B, PQBP1, PRDM14, PRDX5, PRELID3B, PREX2, PRIMA1, PRKAR1B, PRKCB, PRKCH, PRKD1, PROM1, PRPF31, PRR22, PRTG, PSMA1, PSMA7, PSMB1, PSMB5, PSMB6, PSMB7, PSMC1, PSMC3, PSMD13, PSMD14, PTGES2, PTMS, PTPA, PTPN13, PTPRD, PUS7L, PUSL1, PYGL, PYM1, QPRT, R3HCC1, RAB11FIP3, RAB15, RAB17, RAB33A, RAB42, RAB5C, RABEPK, RALY, RAPGEF5, RARA, RARRES2, RASAL2, RASGRP2, RASSF4, RBFOX3, RBL2, RBM12B, RCC1L, RESF1, RFTN1, RGL1, RGL3, RGMB, RHBDD3, RHOB, RHOH, RIGI, RINL, RND3, RNF213, RNF24, ROBO1, RPL26L1, RPL36, RPL36AL, RPL38, RPL39L, RPL41, RPS19BP1, RPS21, RPS6KA6, RRP1, RTTN, RUFY3, RYR3, S100A16, S100A4, S100A6, S1PR5, SAC3D1, SACK1B, SACK1E, SAMHD1, SAP30, SASH1, SAT2, SBF2, SCARB1, SCG2, SCG3, SCGB3A2, SCN8A, SCN9A, SDF2L1, SDHAF2, SEC61B, SELENOW, SEMA5A, SERF1A, SERINC5, SERPINB9, SERTAD1, SEZ6, SFXN5, SGK1, SH2D3A, SH3BGR, SHF, SHISA2, SHPRH, SIRT6, SIVA1, SIX5, SLC16A5, SLC17A9, SLC1A3, SLC24A2, SLC25A1, SLC25A22, SLC25A33, SLC27A5, SLC2A4RG, SLC2A6, SLC2A8, SLC30A1, SLC35A2, SLC37A1, SLC38A4, SLC39A8, SLC43A2, SLC52A2, SLC66A2, SLC6A6, SLC7A2, SLCO4A1, SLX9, SMAD7, SMC4, SMCO4, SMCR8, SMG9, SMIM10, SMIM20, SNRNP25, SNRNP70, SNRPE, SOCS2, SOCS4, SOD1, SOX21, SOX3, SOX8, SP5, SPACA4, SPART, SPATC1L, SPIB, SPICE1, SPIN2B, SPIN4, SPIRE1, SPR, SPTB, SPTSSB, SRF, SRGAP1, SSBP2, SSNA1, STARD9, STAT6, STEAP2, STMN2, STRN, STX16, SULF1, SURF2, SYCP2L, SYK, SYN3, SYT6, SYTL2, SZT2, TAB3, TAF2, TAFA5, TAGLN, TANC1, TARBP2, TBC1D31, TBC1D8, TBC1D8B, TBL2, TC2N, TCEAL2, TCN2, TEDC1, TEK, TERT, TET1, TEX15, TFAP2C, TFE3, TFPI2, TFPT, TGFB1, THBS2, THOC5, TIMM13, TIMM17A, TIMM17B, TIMP1, TIMP3, TLE5, TM4SF18, TM7SF2, TMCO6, TMEFF2, TMEM132A, TMEM147, TMEM178B, TMEM208, TMEM39B, TMEM47, TMEM53, TMEM88, TMEM9, TMEM97, TMSB15A, TMTC1, TNC, TNFRSF11A, TNRC6C, TOMM7, TOR4A, TOX, TPM2, TPRN, TRABD2A, TRAPPC2L, TRAPPC6A, TRAPPC9, TRDN, TRIM22, TRIM5, TRIM56, TRIM6, TRIML2, TRIP6, TRIQK, TRNAU1AP, TRPC4, TRPM4, TSC22D4, TSFM, TSPAN18, TSR2, TSR3, TSSC4, TTC14, TUBA1A, TUNAR, TWF2, TXNIP, TXNRD2, UACA, UBE4A, UCHL1, UCP2, UGGT2, UGT8, UNC13A, UNC5A, UQCRB, UQCRH, URM1, USO1, USP28, USP32, USP34, USP45, UTF1, UTRN, UVSSA, VASH2, VCAN, VENTX, VGF, VIM, VPS13A, VPS13C, VWA1, VWA8, VWDE, WDR83OS, WDR86, WTIP, YBX2, YIF1B, YJU2, ZBED6, ZBTB10, ZBTB11, ZC3H10, ZDBF2, ZDHHC11, ZDHHC20, ZFP42, ZFR2, ZIC3, ZKSCAN8, ZMYM1, ZNF185, ZNF205, ZNF239, ZNF253, ZNF292, ZNF334, ZNF350, ZNF358, ZNF418, ZNF428, ZNF429, ZNF431, ZNF451, ZNF486, ZNF488, ZNF506, ZNF521, ZNF544, ZNF558, ZNF579, ZNF619, ZNF626, ZNF677, ZNF737, ZNF770, ZNF771, ZNF777, ZNF787, ZNF821, ZNF84, ZNF853, ZNF90, ZNF93, ZNHIT1, ZYX

Column: 13238_2021_898_MOESM3_ESM.xlsx-hMSC-DEGs_in_RICTOR_versus_RICTOR_hMSCs
Caption: Supplementary file3 (XLSX 717 kb)
Genes (1744): A4GALT, AADAT, AARS1, AASS, ABAT, ABCA1, ABCA2, ABCA5, ABCC1, ABCC3, ABHD11, ABHD17B, ABI3, ABLIM3, ABRACL, ACADS, ACKR3, ACOT7, ACSS3, ACTA2, ACTG2, ACVR1, ADA, ADAM17, ADAM19, ADAM33, ADAMTS10, ADAMTS12, ADAMTS15, ADAMTS18, ADAMTS2, ADAMTS3, ADAMTS5, ADAMTS6, ADAMTS7, ADAMTSL5, ADCY2, ADGRA2, ADGRB3, ADGRG1, ADGRG6, ADGRL1, ADGRL4, ADI1, ADK, ADM, ADM2, AEBP1, AFAP1, AFF3, AGAP2, AGO2, AGPAT4, AGTR1, AHI1, AHR, AHRR, AIF1L, AKAP12, AKAP5, AKAP9, AKR1C1, AKT3, ALDH1L2, ALDH3B1, ALDH4A1, ALDH5A1, ALG10B, ALKAL2, ALOX5AP, ALPL, ALS2CL, AMIGO2, AMOT, AMPH, ANGPT1, ANGPTL2, ANKH, ANKLE2, ANKRD13A, ANKRD13B, ANKRD36C, ANKRD44, ANKRD50, ANKRD61, ANLN, ANO6, ANO8, ANPEP, ANXA3, AOX1, AP1M2, AP1S1, AP1S2, APBB2, APBB3, APLP1, APLP2, APOBEC3C, ARFGAP1, ARFGEF3, ARHGAP24, ARHGAP26, ARHGAP28, ARHGAP32, ARHGDIG, ARHGEF2, ARID3B, ARL10, ARMC9, ARMCX4, ARRDC4, ARSI, ASF1B, ASNS, ATAD2B, ATCAY, ATF4, ATG16L2, ATL1, ATOH8, ATP11B, ATP2A2, ATP2B4, ATP6V0A2, ATP6V0E1, ATP8B1, ATXN2L, AUNIP, AURKA, AXIN1, B3GALT2, BABAM2, BACH1, BCCIP, BCL2A1, BDH1, BDP1, BEX1, BEX5, BGN, BHLHE40, BICC1, BIRC5, BLCAP, BLM, BLTP3A, BMP1, BMP2, BMPR1B, BOC, BPGM, BPHL, BRAF, BRMS1, BRPF3, BRWD1, BRWD3, BST1, BTAF1, BTBD19, BTF3, BTG2, C11orf87, C11orf96, C1QTNF1, C1QTNF2, C1orf198, C1orf54, C1orf94, C2CD2L, C6orf141, CA12, CA8, CACHD1, CACNA1C, CACNA1H, CACNA2D3, CACNB1, CACNG4, CACNG7, CADM4, CALHM5, CALM2, CAMK1D, CAMK1G, CAMKK1, CAMTA2, CARS1, CARS2, CASS4, CAVIN2, CAVIN3, CBARP, CBL, CBLB, CBR3, CBS, CCDC137, CCDC149, CCDC169, CCDC200, CCDC68, CCDC80, CCL2, CCN1, CCN2, CCN3, CCN4, CCNB1, CCND1, CCND2, CCNE1, CCS, CD2, CD200, CDC25A, CDC25C, CDC42EP5, CDCA3, CDCP1, CDH11, CDH15, CDH2, CDH3, CDH6, CDK14, CDKL2, CDKN1C, CDO1, CEACAM19, CEBPG, CELF2, CELSR1, CEMIP, CEMIP2, CENPH, CENPM, CENPU, CENPW, CENPX, CEP15, CEP170, CEP55, CERS6, CFAP251, CFAP263, CFLAR, CGA, CHAC1, CHCHD10, CHD2, CHD3, CHFR, CHMP4C, CHN1, CHRDL1, CHRFAM7A, CHST11, CHST2, CHST7, CHSY1, CHSY3, CKAP2, CKB, CKS1B, CKS2, CLCN6, CLDN1, CLDN12, CLDN15, CLDN4, CLIP2, CLMP, CLPB, CLSTN2, CLTB, CLTCL1, CLYBL, CNNM2, CNNM4, CNOT12, CNTN1, CNTNAP1, COA4, COCH, COL12A1, COL16A1, COL17A1, COL1A1, COL1A2, COL21A1, COL27A1, COL3A1, COL4A1, COL4A2, COL4A4, COL4A6, COL5A1, COL5A2, COL5A3, COL6A1, COL6A2, COL6A3, COL7A1, COL8A2, COLGALT2, COMMD4, COMT, COTL1, COX16, COXFA4L2, CPEB2, CPM, CPNE8, CPPED1, CPT1B, CPT1C, CRABP2, CRACDL, CRACR2B, CREB3L2, CREB5, CREBBP, CREBZF, CREG1, CRELD1, CRIM1, CRISPLD2, CRLF1, CRMP1, CROT, CRTC1, CSDC2, CSGALNACT2, CSMD3, CSPG4, CTH, CTHRC1, CTIF, CTSK, CXCL1, CXCL2, CXCL3, CXCL5, CYB5A, CYB5R2, CYP26B1, CYP2S1, CYRIA, DACT1, DAPK1, DAPK2, DBR1, DCHS1, DCLK2, DDIAS, DDIT3, DDIT4, DDIT4L, DDR2, DDT, DENND2A, DEPP1, DERL3, DGKD, DGKE, DGKH, DGKI, DGLUCY, DHCR7, DHFR, DHRS3, DIO2, DIP2C, DIRAS1, DKK2, DLC1, DLG4, DLG5, DLGAP5, DLX5, DMD, DMRTA1, DMWD, DNAH10, DNAJA1, DNAJB11, DNAJB9, DNAJC10, DNAJC3, DNAJC6, DNER, DNM3, DNMBP, DOCK10, DOCK2, DOCK4, DOCK6, DOK6, DOP1A, DOT1L, DPPA4, DPY30, DSE, DSP, DTL, DTNA, DTWD1, DTX4, DUSP10, DUSP2, DUSP23, DUSP4, DUSP6, DYM, DYSF, DZIP1L, E2F7, EBF1, EBF2, EBF3, ECHDC1, ECHDC2, ECHDC3, ECHS1, ECI2, EDEM1, EDEM2, EDNRA, EEF1A2, EFCAB7, EFHC1, EFNB3, EGFR, EGLN2, EGR1, EGR2, EHHADH, EID1, EIF3CL, EIF4EBP1, ELAVL2, ELFN1, ELMO1, ELN, ELP4, EMCN, EMILIN1, EN1, ENAH, ENG, ENO2, ENPP1, EPB41L4B, EPCAM, EPDR1, EPHA4, EPHA5, EPHB1, EPHB2, EPHX4, EPS8L2, ERAP1, EREG, ERN1, ERO1B, ERRFI1, ETV4, ETV5, EVA1C, EVC, EVL, EXO1, EXOC6, EZR, F10, F2RL1, F3, FAABTP, FAAP100, FAIM2, FAM107B, FAM111B, FAM13C, FAM162B, FAM167A, FAM169A, FAM193B, FAM217B, FAM241A, FAM43A, FANCF, FAP, FAT1, FAT3, FAT4, FAXC, FBLN5, FBLN7, FBN1, FBXO32, FDXR, FEM1B, FEN1, FERMT2, FGD6, FGF12, FGF13, FGF18, FGF7, FGFR4, FGG, FHIP2A, FHL1, FHL2, FHOD3, FIBIN, FICD, FIGN, FILIP1, FKBP10, FKBP14, FKBP3, FMNL1, FMNL3, FN1, FNDC3B, FNIP1, FOLR3, FOSB, FOXC1, FOXC2, FOXF1, FOXO1, FOXP1, FOXP2, FOXP4, FOXRED2, FOXS1, FRAS1, FRMD3, FRY, FST, FUCA1, FZD4, FZD8, G0S2, GAA, GAB2, GABRA3, GABRA5, GADD45B, GAL3ST3, GALM, GALNT10, GALNT14, GALNT17, GALNT18, GALNT2, GALNT5, GAMT, GAP43, GARRE1, GARS1, GAS1, GAS6, GAS7, GASK1B, GATA3, GATA6, GATAD2B, GBX2, GCNT1, GDAP1, GDF15, GDF6, GFAP, GFPT1, GFRA1, GFRA2, GGH, GGT5, GGT7, GIGYF1, GINS1, GINS2, GJA1, GK5, GLG1, GLI1, GLI2, GLI3, GLIPR2, GLIS2, GLIS3, GLMN, GM2A, GMNN, GNAL, GNAZ, GNG11, GNG2, GNG4, GNGT2, GOLGA2, GOLGA3, GOLGA4, GOLGA8B, GON7, GORAB, GPC2, GPC6, GPCPD1, GPER1, GPR173, GPR39, GPRC5A, GPRC5B, GPT2, GPX1, GRB10, GREB1L, GREM1, GRIA3, GRIK1, GRIP1, GRIPAP1, GRK5, GSTCD, GTF2IRD2, GTPBP2, GUCY1B1, GULP1, GYG2, H2AC6, H2AX, H2AZ1, H2BC21, HACD1, HACE1, HAND2, HAS2, HCST, HDAC4, HDAC5, HECTD4, HELLS, HERC1, HERC4, HERPUD1, HGF, HHIP, HIBCH, HIC1, HIF3A, HIPK2, HK2, HLX, HMBOX1, HMCN1, HMGB2, HMGB3, HMGN2, HNMT, HOXA1, HOXA2, HOXA3, HOXB2, HOXB3, HOXB4, HOXB5, HOXB6, HOXB7, HPCAL1, HPF1, HR, HRH1, HRH2, HS3ST3A1, HS3ST3B1, HSBP1L1, HSP90AA1, HSP90B1, HSPA13, HSPA5, HSPA8, HSPB8, HSPE1, HTATIP2, HTR2B, HTRA1, HYOU1, ICAM1, ICAM5, ID2, IDH1, IFI44L, IFIT1, IFRD1, IFT25, IFT70A, IFT74, IGF1R, IGF2, IGF2R, IGFBP3, IGFBP5, IGFBP6, IGFBP7, IL18, IL1B, IL1RAP, IL32, IL34, IL4R, IL6, IMP3, INA, INHBA, INHBE, INKA1, INKA2, INPP4B, INPP5B, INPP5D, INPP5F, INSIG1, INTS6L, IP6K3, IRAK1, IRAK2, IRF6, IRX2, IRX5, ISCA2, ITGA10, ITGA11, ITGA4, ITGA5, ITGA8, ITGAE, ITGAV, ITGB2, ITGB3, ITGB5, ITGBL1, ITPR1, ITPR2, IVNS1ABP, JAG1, JCAD, JDP2, JMY, JPH2, JPT1, KAZALD1, KCNAB3, KCND1, KCNG1, KCNIP3, KCNJ6, KCNK1, KCNK3, KCNQ5, KCNS1, KCNT2, KCTD12, KCTD16, KCTD4, KDELR3, KDM5B, KDM6B, KDM7A, KIAA0586, KIAA1143, KIAA1755, KIF20A, KIF26B, KIFC2, KISS1, KIT, KLF4, KLF7, KLF9, KLHDC9, KLHL24, KLHL3, KLRF2, KMT2C, KMT2D, KNDC1, KPNA2, KRT19, KRT34, KRT7, KRT80, KRT81, KRTAP1-5, KRTAP2-3, KRTCAP3, KSR1, KYNU, L1CAM, LACTB, LAMA1, LAMA4, LAMA5, LAMB1, LAMB2, LAMC1, LAMP3, LARP1B, LARP6, LDLRAP1, LENG8, LGR4, LGR5, LIF, LIFR, LIG1, LIMS1, LIPG, LLPH, LMAN1, LMCD1, LMO4, LMO7, LMOD1, LOC124904542, LONP1, LOX, LOXL3, LPAR1, LPCAT2, LPIN2, LPIN3, LRATD1, LRATD2, LRIG1, LRIG2, LRIG3, LRP1, LRP1B, LRP5, LRR1, LRRC15, LRRC17, LRRC32, LRRN1, LSAMP, LSM11, LSM4, LTBP1, LTBP2, LTBP3, LTBP4, LXN, LYAR, LYPD6, LYRM1, LYSMD2, LZTS1, LZTS3, MAB21L2, MAF, MAFB, MAFF, MAFG, MAGEB17, MAGED4B, MAMDC2, MAML2, MAN2C1, MAP2, MAP2K3, MAP3K1, MAP3K10, MAP4K4, MARK1, MARS1, MATCAP1, MATN2, MBNL3, MBOAT1, MBOAT2, MCAM, MCHR1, MCM10, MCM3, MCM4, MCM5, MCTP2, MDFI, MED13L, MED27, MEF2A, MEGF6, MEIS3, MELTF, MEX3B, MFAP4, MFAP5, MFHAS1, MGARP, MGAT5B, MGP, MGST1, MICAL1, MIOS, MIPEP, MLLT11, MLPH, MMACHC, MME, MMP14, MMP2, MMP24, MMP9, MNMIP1, MOCOS, MOGS, MOK, MOSPD1, MOV10L1, MOXD1, MPHOSPH6, MPP4, MRC2, MRGPRF, MRNIP, MRPL35, MRPL40, MRPS23, MSLN, MSRA, MSX1, MT1E, MTARC1, MTHFD2, MTMR2, MTRES1, MXD1, MXRA8, MYBL1, MYCBP, MYH15, MYLIP, MYO10, MYO1D, MYO9A, MYOCD, MYPN, N4BP2, N4BP2L1, NAB2, NAE1, NAGPA, NAP1L2, NAP1L3, NAPEPLD, NAT1, NAV1, NAV2, NAV3, NBEAL1, NBEAL2, NCAM1, NCEH1, NCOA7, NDC80, NDRG1, NDRG2, NDRG4, NDUFA12, NDUFAF8, NDUFB3, NDUFC2, NEDD9, NEFH, NEFM, NEIL3, NES, NET1, NETO1, NETO2, NEURL1B, NFASC, NFAT5, NFATC2, NFATC4, NFIX, NFKB2, NFKBIE, NFKBIZ, NGF, NHP2, NID1, NID2, NIPA1, NIPAL3, NIPAL4, NKTR, NKX2-5, NLGN4X, NLRP3, NMNAT2, NMRK1, NOL4L, NOTCH3, NPAS2, NPC1, NPIPB5, NPR3, NPTX1, NR1D1, NR1H3, NR2C2, NR2F1, NREP, NRG1, NRGN, NRK, NRP1, NRP2, NRXN2, NRXN3, NSG1, NSL1, NSMCE1, NT5DC1, NTF3, NTHL1, NTN1, NTN4, NTNG1, NTRK3, NUAK1, NUPR1, NUSAP1, NXPH4, NXT2, NYAP1, OBSCN, OCIAD2, ODAD2, OLFM2, OLFML1, OLFML2B, OLR1, OPCML, OPN3, OR2W3, OSMR, OSR1, OSR2, OSTF1, OTUD5, OXTR, P3H1, P3H2, P3H4, P4HA1, P4HA2, P4HA3, P4HB, PABPC1L, PAG1, PALMD, PAMR1, PARP12, PARP3, PARP6, PARP8, PARP9, PARVB, PAX2, PAX3, PAX8, PBK, PCBD1, PCDH1, PCDH10, PCDH17, PCDH18, PCDH7, PCDHA10, PCDHB14, PCDHB15, PCDHB2, PCDHB8, PCDHGA11, PCDHGB4, PCK2, PCNA, PCNX1, PCSK5, PDCL3, PDE11A, PDE12, PDE1C, PDE3A, PDE4A, PDE4B, PDE4D, PDE6D, PDE7B, PDGFB, PDGFRA, PDGFRB, PDGFRL, PDIA4, PDIA5, PDIA6, PDK1, PDK3, PDLIM1, PDLIM2, PDLIM3, PDPN, PDZD2, PEAK1, PEAR1, PEBP1, PEG10, PELI1, PELI2, PER1, PFDN1, PGGHG, PHF2, PHGDH, PHYKPL, PIEZO2, PIGL, PIK3R3, PIM2, PIMREG, PITX1, PKD1, PKDCC, PKIA, PKMYT1, PKNOX2, PKP2, PLA2G4A, PLA2R1, PLCD3, PLEKHA1, PLEKHA4, PLEKHA6, PLEKHG4B, PLGLB1, PLIN2, PLOD1, PLOD2, PLP1, PLPP5, PLPPR4, PLSCR4, PLXDC1, PLXNA3, PLXNA4, PLXND1, PM20D2, PMEPA1, PNMA2, PNPLA4, PODN, PODXL, PODXL2, POFUT2, POLA1, POLR1F, POLR2L, POLR3E, POLR3G, POLR3K, PON2, POSTN, POU2F2, POU3F3, PPARD, PPARG, PPCDC, PPFIA1, PPFIA4, PPIF, PPL, PPME1, PPP1R13L, PPP1R14A, PRDM16, PRDX1, PRDX4, PRELID3B, PRICKLE1, PRKAR2B, PRKX, PROC, PROSER2, PRPS1, PRR15, PRRT2, PRRX1, PRRX2, PRSS12, PRSS53, PRTFDC1, PRUNE2, PRX, PSAP, PSAT1, PSMG3, PTCH1, PTCHD4, PTER, PTGFR, PTGIS, PTGR1, PTGS1, PTGS2, PTH1R, PTK7, PTPDC1, PTPN3, PTPRB, PTPRD, PTPRK, PTPRN, PTPRN2, PTPRU, PTX3, PUDP, PVR, PXDC1, PXDN, PXYLP1, PYCR1, QDPR, QKI, RAB11FIP1, RAB24, RAB27B, RAB30, RAB33B, RAB3IL1, RAB40C, RAB6B, RAD51, RAE1, RALGAPA1, RAPGEF3, RARB, RARRES2, RASGEF1A, RASSF8, RBBP9, RBKS, RCN3, RDH10, RELB, REPS2, RFTN1, RGL1, RGMA, RGS2, RGS4, RIMS2, RIN2, RLF, RMI2, RNASE1, RNF121, RNF150, RNF152, RNF157, RNF24, RNF41, ROBO1, ROR1, RORA, RPL26L1, RPS26, RPS27L, RPS6KA2, RRAD, RRBP1, RRM2, RRS1, RSRC1, RTN4IP1, RUSC2, RWDD4, S100A10, S100A13, S100A2, S100A3, S100A4, S100A6, S1PR2, S1PR5, SACK1H, SALL1, SAMD11, SAMD9, SASH1, SCARF1, SCD, SCD5, SCG2, SCIN, SCN2A, SCN9A, SCNN1A, SCUBE2, SCUBE3, SDC2, SDHAF3, SEC16A, SEL1L, SELPLG, SEMA3B, SEMA3D, SEMA3F, SEMA5A, SEMA6B, SEPTIN5, SERINC2, SERPINB1, SERPINB7, SERPINE1, SERPINF1, SERPING1, SERPINH1, SERPINI1, SERTAD4, SESN1, SESN3, SETBP1, SETD5, SETD6, SETX, SGCD, SGIP1, SH2B3, SH2D3C, SH2D4A, SH3RF3, SH3TC2, SHANK2, SHB, SHH, SHISA2, SHMT2, SHOX2, SIGLEC15, SIK1, SIM2, SIRAL2, SIX1, SIX2, SIX4, SKA1, SKA3, SKAP2, SKIL, SKP2, SLC12A2, SLC12A4, SLC12A7, SLC12A8, SLC14A1, SLC16A4, SLC16A7, SLC1A1, SLC1A3, SLC1A4, SLC1A5, SLC22A15, SLC22A17, SLC22A23, SLC22A31, SLC25A25, SLC25A29, SLC25A30, SLC25A37, SLC26A6, SLC29A1, SLC29A2, SLC2A13, SLC2A3, SLC35A2, SLC35E1, SLC35F3, SLC37A1, SLC37A3, SLC38A1, SLC38A5, SLC39A14, SLC39A4, SLC3A2, SLC41A2, SLC43A1, SLC44A3, SLC44A5, SLC45A4, SLC4A2, SLC4A7, SLC5A12, SLC6A15, SLC6A6, SLC7A5, SLC7A8, SLC8A1, SLCO3A1, SLFNL1, SLIT2, SLITRK5, SMAD7, SMG1, SMIM10, SMIM7, SMPDL3A, SNAI1, SNAI2, SNED1, SNN, SNRPC, SNRPD1, SNTB1, SOBP, SOCS3, SOCS5, SORCS2, SORL1, SOX2, SOX4, SP110, SPAG4, SPARC, SPC24, SPC25, SPDL1, SPDYE3, SPICE1, SPINT2, SPIRE1, SPOCK1, SPP1, SPPL2B, SPR, SPRYD4, SPSB1, SPTLC3, SREBF1, SRGAP1, SRRM2, SS18L1, SSC4D, SSC5D, SSH1, SSTR1, ST3GAL1, ST3GAL2, ST6GAL2, ST6GALNAC3, ST8SIA2, STARD4, STARD9, STC2, STING1, STK38L, STMN1, STMN2, STS, STX1A, STXBP5, STYK1, STYXL1, SULF1, SULF2, SULT1C4, SUN1, SUN2, SUSD6, SV2A, SVIL, SVIP, SYDE2, SYNPO, SYT11, SYT12, SYT14, SYT7, SYTL2, SYVN1, SZT2, TACC3, TACSTD2, TAF2, TAFA5, TAFAZZIN, TAGLN2, TANC2, TARS1, TBC1D10C, TBC1D19, TBC1D22B, TBX1, TBX15, TBX2, TBX20, TBX3, TCAF2, TCEAL1, TCEAL2, TCEAL7, TCF4, TCF7L1, TCIRG1, TCTA, TCTN3, TDRD7, TEAD3, TEDC2, TEF, TEK, TENM2, TENM3, TENT5B, TESMIN, TET1, TET2, TET3, TFAP2A, TFE3, TFEB, TFPI2, TGFB1, TGFB2, TGFB3, TGFBI, TGFBR3, TGFBR3L, TGM2, TH, THAP2, THBS1, THBS2, THY1, TIMM10, TIMM23B, TINAGL1, TIPE3, TK1, TLL1, TLR4, TM4SF18, TMC6, TMCC1, TMCC3, TMEFF2, TMEM106A, TMEM14A, TMEM154, TMEM158, TMEM160, TMEM200A, TMEM200C, TMEM214, TMEM255A, TMEM268, TMEM40, TMEM42, TMEM45A, TMEM59L, TMEM65, TMOD2, TMSB15A, TNC, TNFAIP2, TNFAIP3, TNFRSF10C, TNFRSF11B, TNFRSF1B, TNFRSF21, TNFSF15, TNNT1, TNRC18, TNS1, TOB1, TOMM34, TOX, TOX2, TP63, TPBG, TPCN1, TPM1, TPX2, TRABD2A, TRAF1, TRAF5, TRAM2, TRH, TRIB2, TRIB3, TRIM14, TRIM36, TRIM55, TRIM58, TRIM62, TRIM69, TRIML2, TRIO, TRIP13, TRMT10C, TRMT11, TRMT9B, TRNP1, TRPC4, TRPV2, TRPV4, TSEN34, TSGA10, TSLIG1, TSPAN15, TSPYL1, TSPYL2, TTC13, TTC28, TTC3, TTC9, TTLL3, TUBA1A, TUBA1C, TUBA4A, TUBB2A, TUBB4B, TUBE1, TVP23C, TXN, TXNDC5, TXNRD2, TXNRD3, TYMS, UBA7, UBASH3B, UBL3, UBR4, UGGT2, UHRF2, ULBP1, UNC5B, UNG, UPK1B, UQCC1, USP34, USPL1, UVSSA, VAMP8, VASH1, VAT1L, VCAM1, VCAN, VDR, VEGFA, VEGFC, VGLL3, VIT, VLDLR, VPS13A, VPS26A, VPS33A, VRK1, VRK3, VSTM2L, VSTM4, VWA5A, WARS1, WASHC3, WDCP, WDR77, WHRN, WIPI1, WLS, WNT5A, WSB1, WWC1, WWTR1, XBP1, XPOT, XYLT1, YARS1, YEATS2, YJU2B, ZBED8L, ZBTB38, ZBTB5, ZC3H12A, ZC3H6, ZC3HAV1L, ZCCHC2, ZDBF2, ZFHX3, ZFHX4, ZFP28, ZFP69B, ZFPM2, ZIC1, ZIC3, ZIC5, ZNF124, ZNF185, ZNF195, ZNF25, ZNF275, ZNF316, ZNF337, ZNF33B, ZNF350, ZNF354C, ZNF367, ZNF43, ZNF467, ZNF469, ZNF480, ZNF496, ZNF558, ZNF577, ZNF585A, ZNF592, ZNF608, ZNF626, ZNF697, ZNF70, ZNF704, ZNF737, ZNF783, ZNF844, ZNF92, ZSWIM4, ZWINT, ZZEF1
